Paper: PMC4234874
Source: Rummagene, which extracts columns of genes from supplementary tables. Genes are given as human symbols even where the study used another organism, and not in the table's order.

Column: main.nxml--Official_Gene_Symbol; mmc4.docx-1-Official_Gene_Symbol
Caption: role of KAT6A, showing signaling pathways effected by knockdown of KAT6A. As seen in **Table 5**  Significantly Regulated Genes Identified by Merging the RNA Sequencing Gene List in SUM-52 KAT6A Knockdown Cells with Hits from the RNAi Screen Performed in SUM-52 CellsKAT6AIGF1RMTUS1ANTXR1CLEC7AIRS1TUBA1ADLL3IGF2BP3USTMCF2L2GATA3TREX1
Genes (6): MYC, HOXB13, GATA3, TBX3, BTG2, HOXA11

Column: main.nxml--Gene_Symbol
Genes (13): MTUS1, MCF2L2, IGF2BP3, ANTXR1, IRS1, KAT6A, DLL3, CLEC7A, IGF1R, TREX1, GATA3, UST, TUBA1A

Column: mmc3.docx-0-Gene_Symbol
Caption: genes in KAT6A knockdown cells included ESR1, IRS1, IGF1R, and ERBB4 (Table 2 and **Supplementary Table 1**)  Supplementary Table 1Complete gene list identified from four replicate RNA sequencing experiments, performed in SUM-52 KAT6A knockdown cells
Genes (665): MDH1B, KBTBD11, BRINP1, C2orf72, CRYAB, COL9A3, TUBB2B, MTUS1, GPRC5B, FBLN5, SYNGR3, STYK1, SDCBP2, CBS, OASL, LIF, SACK1A, PLXDC2, RHAG, FLVCR2, EIF4E1B, STC1, ALOXE3, SMKR1, CACNA2D3, SH3BGRL2, BHLHE41, TRIM55, TMTC2, PHLDB2, CCN5, TBX4, RAB3B, ASTN2, AP3B2, IRAK1BP1, FAM131C, STMN3, CLSTN2, TTLL6, RHBDL2, ACBD7, ZNF214, CGNL1, GCLC, ZMAT1, GLS2, ELOVL4, TTC23, NRN1, DLL3, CDKN1A, SESN2, SPSB1, ATP12A, PLXNA2, KRT80, HTRA1, UST, SIAE, ARL4A, ACKR2, FUT6, RGS16, KRT6C, DDIT3, MMP11, CAMP, ADAMTS7, TICAM2, ZSCAN12, IGFBP5, SLC52A3, PRIMA1, PRSS16, MSI1, MDGA1, CLMN, TMEM132E, RBP5, KDM7A, KRT4, AZGP1, TRIM16, MRM1, GLRB, NAALADL2, PGK2, ADPRHL1, TEX15, PGM5, AUTS2, RAD9B, RIBC2, KLF12, ADGRL2, BASP1, SERPINA3, IGF1R, SELL, FHL1, PLAAT1, LEF1, DHRS2, TIPE1, SPATA18, GYG2, PTPRH, TLE4, MLXIPL, NEURL1, ATP8B2, CNGA1, APOBEC3C, ADCY2, KRT2, MDK, ACER2, RIMS4, CRACR2A, TSKU, B3GNT3, ADGRA2, HEPHL1, SLFN5, AKR1B10, PYGL, LIN28A, KCNMA1, SOX2, GRB10, ANGPTL4, ELL2, PLA2G4F, ZC2HC1A, IL18, STRA6, UGT1A6, GAS7, CNTN1, PCSK6, EVPLL, SYTL4, DDX60L, HSD11B2, CHST10, LRRC8C, SESN3, ALDH1A3, ABCA12, GNMT, SLC9A5, CDKN2B, GFPT2, FSIP2, PLPPR4, CAPN8, GRAMD2A, FMOD, C6orf141, ABLIM3, PDE4B, PRR16, PALM2AKAP2, ZNF467, CD36, CDC20, PGM2L1, BPIFA2, FGF13, CTHRC1, CCDC110, STARD8, COL4A2, MATN2, ARHGEF2, FMNL2, PCDHA13, LYPD6B, MALL, ARHGDIB, OSBPL6, CPM, GATA3, DUSP6, ASPNAT, ROBO1, ADAT2, CYP2J2, SYTL5, ATXN1, F2R, AKR1C2, CNTNAP1, GNAL, PALLD, RSPH1, SIRT5, IGF2BP3, MAB21L4, CPD, PPM1K, PLCXD2, FRK, PROM1, GAL3ST2, SHISA2, EGF, NTN4, KSR1, CCDC148, OTULINL, NEDD4L, ADGRF1, DOC2A, CARMIL3, E2F5, GPR75, B4GALNT2, KIF20A, L1CAM, COL5A1, BARX2, SCUBE3, SAMD9L, CYP4F11, WNT10B, TRPS1, LMO7, MS4A14, KIRREL2, PGBD5, SYNE1, SH3RF2, PLEKHA4, CRLF1, PYGO1, HSD17B11, DHRS3, HOXB13, PYROXD2, MUCL1, PRIM1, RAB6C, OBSCN, MBOAT1, RAPGEF3, CYP1A1, POU6F1, PNPLA4, TRPC1, PIP5K1B, MCOLN2, UGT1A3, BDKRB2, PDGFC, MYC, SRGAP3, SLC29A3, RFX6, CA11, ADGRB1, ULBP1, CARMIL2, OAS1, PRPH, NPAS1, SALL2, ANTXR1, RAB36, TTC39B, SH3TC2, GPR137C, GNB4, KCNN4, ACOX2, CLDN8, VLDLR, TCHH, FCGBP, RAB6B, PEG3, POU2F3, KCNMB4, SGK1, CCN2, SLC45A3, ATP8A1, S100A9, CACNA2D2, TENM4, PPARGC1A, BPIFB1, SLIT3, KCTD1, ROBO3, ELAPOR2, AFF3, CACHD1, BMP4, NNMT, CHAC1, ARNT2, PAG1, MAP3K20, PPP1R1B, GABRD, LCN2, NR2F1, SLC7A11, CDSN, HS6ST3, RIPOR3, RAB15, TENT5B, SLC25A18, PLK1, THBD, OVGP1, SYN2, ACY3, TMEM45A, ZNF610, MYLK, PIP, TLR6, AKR1C1, DDR2, GSTM4, INTU, IGFBP3, GDPD3, RNF223, IFIT1, CRISP3, SMC1B, LIPH, AKR1C3, CRYM, SUSD4, ENHO, TREX1, CCNP, ABTB3, INHA, NKD1, ACE2, EFNA5, KREMEN2, SLC22A17, SLC34A3, TFF3, RAI2, MCF2L2, GABRP, GCNT2, ZNF546, PLAG1, PLSCR4, DKK1, FBXO2, FBXO32, PDLIM3, FHOD1, PRKAR1B, CMTM7, CD44, ADCY7, OXTR, EPHA4, LHFPL2, PDE3B, ABAT, TGFBR2, TM4SF1, HOXD1, KRT6A, ZP2, OGDHL, KCNG1, CHCHD10, ELF3, ESR1, KAT6A, LAMB3, STS, NKAIN1, ARMH4, BMF, TGFB2, C2CD4A, PCDHB10, DACH1, DAPP1, BATF, CLSTN3, FBXW10B, CTNND2, SGMS1, ADAM22, RNF157, ANO7, C12orf75, ST8SIA6, IFTAP, ANKRD1, PMEL, COL6A2, ZNF429, TAGLN, SLC2A9, DCLK1, TCIM, BMPR1B, PROCR, ST6GAL1, MGP, VASH2, WNT9A, BTG2, A2ML1, HOXA11, RIMBP3, EPGN, EPHA2, PGLYRP2, TMPRSS6, LNPEP, SKAP1, PRRT4, JCAD, CACNA1H, CARD6, SLC9A4, GLRX, DSCAML1, CYSLTR1, TMEM156, GCHFR, ANOS1, MCIDAS, COL24A1, ZSCAN31, PBX1, CYP4F3, EGFL7, DLGAP5, RNF43, WNT6, MMP13, S100A8, FYB2, PLCH2, ZIM2, FOXQ1, P3H2, NPR3, ARRDC3, WNT5A, NEDD9, FAH, PDE5A, CLCA2, ACOXL, IRS1, ANO1, HMOX1, ACHE, PSPH, IGSF21, FZD5, CLIP3, TLR3, IQCN, CADM1, EHHADH, TNIK, GXYLT2, KLRG2, KLF5, CCNO, H2BC15, REEP1, TRIM9, TXNIP, PIF1, PRELP, KIRREL1, NALF1, ETS1, HYAL1, ARK2C, EMID1, ARHGAP31, ASS1, HSPA4L, GRAMD1B, HSH2D, TSC22D3, PARP8, TAPBPL, MAB21L3, L3HYPDH, SPINK5, LAG3, PLXND1, WT1, SNCB, BEX2, HLF, PHOSPHO2-KLHL23, LFNG, KCNQ1, CDK14, VGLL1, MAP2K6, FADS3, STXBP5, TBC1D3H, ZNF391, BIRC3, PITPNM3, CROT, TMEM98, CEACAM5, PKIA, CA12, MERTK, KCNK6, JAKMIP1, KCNH3, AARD, NRP1, GDF15, TSPAN2, FAM117B, CEACAM6, HAGHL, GLYATL3, ID1, VASN, STAT6, BOC, TM6SF1, VTCN1, HSD17B6, PDE8B, CHST8, CTSK, NPR1, CYP4F12, MRC2, SYTL2, NFKBID, IVL, APLF, ADAM23, GCNT1, CLEC7A, FUT3, PIK3IP1, ALDH3A1, PLA2G6, FOS, H2BC11, TBX3, SPOCD1, PRKCA, SYN3, ZNF493, BAIAP2L2, OSGIN1, PPP2R2B, PWWP3B, TRIM34, GLUL, CAMK2G, OLFM2, RETREG1, PTPRCAP, FAM86B1, APOL3, VWDE, CPT1C, ORM1, ATP2A3, PITX1, DOCK11, NFATC4, LIPE, KRT15, VSIG10L, ZFP2, ARHGEF28, RBM11, BDH2, RHEBL1, LRG1, CEMIP, ERG, PRKAR2B, SYNGR4, ATP2C2, KSR2, LRRC31, LDHD, PPP1R14C, FGD5, MEGF9, ATP1A3, CRABP1, ABCC11, KANK3, GLDC, APBB1, BBC3, SLPI, SDR16C5, SLC19A3, IFI27L2, NPNT, GPR63, SLC45A1, DAPK1, JPH3, KLK6, PAX2, TUBA1A, VSIR, PDE9A, TSPAN1, ANKRD30A, BPIFB6, ERBB4, GRK3, GSDMC, FSCN2, UBL3, CHST3, HTR6, SPAG5, SNAI1, ACP3, GASK1A, DUSP16, CASP4, SEMA6B, GBP2, ISL2, GIMAP2, PLIN1, MXRA7, FGD3, RASD1, ITGB6, CCL22, PSCA, MAML2, PCDHAC1, KRT16, MMP24, NHS, WNT4, GSTO2, ADSS1

Column: mmc4.docx-0-Gene
Caption: Supplementary Table 2. Compare sh1 vs sh3 to NSSupplementary Table 3. Sh1 and sh3
Genes (12): IGF1R, IRS1, KAT6A, DKK1, WNT9A, PRKAR2B, WNT5A, ERBB4, PRKAR1B, WNT4, ADCY7, ESR1
